Paper: PMC4504687 (part 1 of 2)
Gene lists read by software from the paper's tables and supplementary files (Rummagene). Names were converted to human gene symbols, whatever the organism studied; row order is not kept.

Column: pone.0132955.s001.xlsx-only_AFS-Gene_Symbol
Caption: that 3,072 genes were expressed in AFS and 15,633 genes were expressed in amniocytes (**S1 File**)  Lists of genes differentially expressed in AFS, amniocytes, and both samples.(XLSX)  Click here for additional data file
Genes (369): PRR23B, TMEM131, TXNL1, FCGRT, PRH2, CCR2, SLC36A3, NBPF8, CCDC40, RELL1, RREB1, CDX1, ROBO4, PIKFYVE, ENGASE, EHD2, NPTX1, PCDHGA1, IMMP2L, NMRK2, TMEM45B, PTCRA, CIMAP1D, SPTBN2, HLA-DQA1, ST3GAL3, PRDM2, ARHGAP15, KCNIP4, DQX1, PRB1, DPF2, MGP, ZNF578, CD5L, CYB561, HTR3E, MAP4, C19orf38, SLC16A14, SAMD9L, PRKCG, LCNL1, CYP4V2, SUFU, CACNA1G, LMF1, DHX33, ATG12, B4GALNT1, ARHGAP27, CHRDL2, DLK1, HSD11B1, SLC43A2, CCDC68, SLC45A2, MLPH, NLGN3, MGAT4A, BTBD18, GPR61, DNAAF10, CAMP, TCEANC2, PHLDB1, BCL2L1, PNPLA7, KRTAP5-11, PTPRA, CAMK2A, DTNB, ELL, C6orf52, ANKS1B, MBD6, ABCC2, NRP2, KRTAP4-11, FAM234B, ZNF10, SLC4A5, HKDC1, CERS3, GJC2, AMN, LDB2, SLC12A1, PSG5, NGEF, ABHD6, OR13H1, KLHL41, KLK3, IKBKB, HABP2, FSCB, SIRPB1, LIN52, RAB6B, BNC1, CTLA4, GUCY1B1, MBOAT1, PRKD3, SLC49A3, KRIT1, BICDL2, SLC17A1, SORBS2, SMYD1, EPGN, SHISAL1, VCX, MPP3, IL17RD, FAM167B, GLUD2, CCDC69, CREBL2, SYT7, ZNF652, MADCAM1, FAM181B, OLR1, FGF1, PLPPR4, SARS2, WDR62, NOS2, CDK16, BHLHE41, CLDN12, TSHZ2, RWDD4, TRPC5, TINAG, EHF, CACNA1E, NCOR1, CD160, GDF7, CELF2, OR2M7, UBN1, TPM3, DLEU7, SPATA25, CALCRL, MED25, SCRT2, RAB11FIP1, ESR1, RSPH1, LST1, ATXN7L1, ATP1B2, VCX3A, FAM120C, TMEM242, SMAP2, UNC5C, IL17REL, PPARGC1B, PIGP, CCDC163, NELL1, MSANTD1, RBM5, TNNT2, CPT1C, LIME1, CNGB1, KRT6A, IRF8, CPNE4, CCDC144A, IKZF1, DPAGT1, LRRC27, CREB3L2, CYP2U1, FBXO44, HSD11B1L, KICS2, TAGAP, TCOF1, GHRL, RASAL2, EEF1AKMT3, CDCA5, GADD45B, TAB3, NLRP8, YPEL2, PMPCB, OR4E2, LMX1B, CDR2L, SPRR2A, ZNF772, OR7G1, GPR149, TIMP1, SLC25A21, IGF1, CRB1, OR1M1, UGT3A1, EMILIN3, DMC1, KRABD2, HEY1, KCNG4, DMRT3, SLC2A5, DZIP1L, ODF2L, ZCRB1, POU2F1, OR1G1, PPP1R36, GABRQ, CFLAR, APBB1, UBE2I, HLA-DPB1, BTN2A2, ECE2, PTCHD1, NT5DC3, BPIFA3, ALPL, SOX6, ZBTB7C, PCMTD2, CPNE9, RPH3A, CNGA3, TEX26, SCGB1A1, ZNF442, OR8K5, KCNJ6, HNRNPA1L2, DCANP1, PSG6, CRYGD, LILRB3, H3C10, FGFR2, MTHFSD, PRR29, SLC24A4, ATP1A4, TNNI3K, ELAVL3, OR5L1, BPIFA2, CYP4A11, FLOT1, DDX28, MESP1, RALGPS1, ZIC4, CCDC122, HAND2, KCTD2, FST, ADH6, AMER3, C9, SOD3, ACTN1, LHFPL7, EXOC5, PRELP, BRF1, TRIM7, CRACDL, CD96, GET1, CDC20, CYB561A3, VKORC1L1, NKX2-5, HCN3, ZNF423, OR52E6, PLA2G4F, ADH1A, MARK2, NOP16, ALLC, RNF43, CYP4F8, VIPR1, GDPD2, IRF3, HDAC11, ANGPT1, ITGB4, ADCY2, ZNF835, R3HDM2, LCN12, CCDC57, FCRL6, PCDHB4, PEX5L, ADPGK, ACOXL, GSTM2, TMEM135, FMO2, SYN3, CTAGE1, SLITRK3, ZPBP2, EHD4, GPRC5B, KRTAP10-7, ZSCAN25, SPRR1B, ADCYAP1, TLDC2, SLC6A1, UTP15, PXK, FYCO1, DNAJC16, RNASE7, RECK, RNF4, APPL2, SPDYE4, LILRA3, SYDE1, OR8B4, MEGF10, AR, SALL2, PRR19, JPH4, VWA3A, P2RX6, KCNQ2, LRRC3, TTC9B, SIGLEC6, CYP3A7, AAK1, OTOR, HMGA2, TRDMT1, MPEG1, FUT6, ZNF585A, ITGAX, EIF3H, RGS8, ADH1B, SCN2B, ACBD7, DAPK3, CALML6, CASTOR2, SRARP, SP4

Column: pone.0132955.s001.xlsx-only_AFS-EnsemblID
Genes (306): CNGB1, LMX1B, DDX28, DNAAF10, RREB1, FAM181B, SLC43A2, RSPH1, KRTAP5-11, BPIFA2, KCNJ6, NRP2, OR13H1, FYCO1, SMAP2, ATP1A4, FBXO44, CTLA4, PCDHB4, IL17RD, CCDC57, PXK, DTNB, BPIFA3, TRIM7, UNC5C, IL17REL, ARHGAP15, TMEM45B, HKDC1, R3HDM2, TLDC2, KLHL41, GDF7, CYP3A7, CYB561, CTAGE1, KICS2, FSCB, ELL, NGEF, ZIC4, SOX6, SLC16A14, FAM234B, SLC36A3, FAM167B, CREBL2, ZNF268, SP4, ANKS1B, ZNF423, DMRT3, PNPLA7, PCDHGA1, CAMP, PSG5, UBN1, LIN52, RPH3A, BTBD18, ADH1B, SPATA25, NMRK2, NKX2-5, GHRL, ZSCAN25, CCR2, CFLAR, ABCC2, SLC12A1, KCTD2, TNNT2, BTN2A2, EXOC5, DLK1, MADCAM1, CPNE9, CYP4V2, CRYGD, HAND2, RECK, TPM3, PRDM2, ACOXL, EMILIN3, DAPK3, ALPL, TNNI3K, RNF43, ZNF772, TTC9B, HCN3, NOS2, CLDN12, BRF1, ST3GAL3, EHD4, ECE2, SOD3, DPAGT1, CYB561A3, SYDE1, PHLDB1, ADCY2, FGFR2, EIF3H, TCEANC2, PIKFYVE, CD5L, PRKCG, NPTX1, KCNIP4, CRACDL, IMMP2L, NELL1, ROBO4, SPTBN2, OR4E2, SIRPB1, PPP1R36, AR, LRRC3, FST, HDAC11, CDCA5, EHF, KRABD2, FMO2, OLR1, FGF1, SHISAL1, PRR29, CAMK2A, OTOR, ATXN7L1, ZCRB1, NLRP8, ABHD6, RBM5, CACNA1G, ITGAX, KLK3, OR8K5, NCOR1, PLA2G4F, KRT6A, ANGPT1, SRARP, UTP15, ELAVL3, SIGLEC6, SALL2, CDX1, TRDMT1, ZPBP2, CDK16, CPNE4, AMN, SUFU, TAB3, ESR1, APPL2, GLUD2, IKBKB, RWDD4, CELF2, CD96, GPR149, PMPCB, CCDC40, CD160, SLC45A2, ZNF835, GSTM2, CIMAP1D, CCDC144A, SPRR1B, RAB6B, SCRT2, PRH2, DZIP1L, DQX1, C9, PIGP, PRELP, GDPD2, LDB2, CCDC68, IGF1, PLPPR4, MSANTD1, GUCY1B1, ADH1A, SYN3, CRB1, KCNG4, ITGB4, SPRR2A, VIPR1, CACNA1E, SYT7, LRRC27, PEX5L, SLC17A1, PSG6, MEGF10, VKORC1L1, PPARGC1B, PRR23B, MED25, RELL1, HABP2, OR7G1, MGAT4A, EHD2, CERS3, ALLC, CNGA3, BCL2L1, SLC6A1, SLC4A5, IKZF1, C6orf52, FAM120C, TMEM135, TIMP1, C19orf38, SLITRK3, RNASE7, PRKD3, SLC2A5, SLC49A3, DLEU7, HSD11B1L, TEX26, RNF4, TAGAP, TRPC5, CYP4F8, CALML6, ZNF442, KRTAP4-11, BICDL2, SAMD9L, FCGRT, SLC24A4, BHLHE41, EEF1AKMT3, PRR19, CDR2L, SPDYE4, SMYD1, HNRNPA1L2, SLC25A21, CREB3L2, OR2M7, ADCYAP1, MESP1, ATP1B2, MTHFSD, MPEG1, LCNL1, DHX33, IRF8, UBE2I, ATG12, LHFPL7, ADH6, CPT1C, TMEM131, CCDC69, GPRC5B, EPGN, YPEL2, LCN12, HSD11B1, MBD6, OR1M1, AMER3, ZNF585A, DNAJC16, ZBTB7C, RALGPS1, OR52E6, OR1G1, MBOAT1, VWA3A, HTR3E, DPF2, IRF3, PTCHD1, TCOF1, MAP4, RGS8, HEY1, RAB11FIP1, NT5DC3, JPH4, SCN2B, FUT6, POU2F1, PTCRA, SCGB1A1, MARK2, GPR61

Column: pone.0132955.s001.xlsx-In_both-Gene_Symbol
Genes (2379): CRX, CCT4, TIMP1, FAM222B, TRIM72, PPA2, TRA2B, GATAD2A, INAFM1, TCF15, PRLH, AGRN, ANXA1, SLCO4A1, SMARCA4, GBA1, WDR20, ERVW-1, TARDBP, CDK16, TOX2, APPL2, CARM1, OR13H1, EI24, TMEM214, POU4F1, C1QTNF1, RAB11FIP3, MGAT1, GPR4, FAF1, ADAM33, AGBL4, STARD3, SIGLEC11, OR1A1, C12orf57, CYP4F2, S100A4, BPIFB3, DDOST, JAK3, SLAMF1, SF3B1, NUP205, ABRAXAS2, COX4I1, FTO, UTS2R, FGFR4, ARHGEF11, CAMK2N1, MT1E, DTX4, GPR37L1, OCA2, FUZ, NOS2, ZNF735, FOXM1, HPCAL1, FOXC2, SPSB3, PDHA1, A1CF, ACMSD, NR1H3, KRT33B, CAND1, SPON2, FAM20C, RCE1, GIPC1, KRT85, ABHD12, LSM14A, METTL17, HYAL2, USF2, CIB4, CSNK2A2, GAL3ST4, PRPF38A, IL4I1, PACS2, RRP9, PCSK6, KLHDC4, PHF13, LCE1A, GHRHR, IFITM3, DCAF11, RRAS, C8orf58, UBB, ZNF800, RTL8A, AMBRA1, RDX, CALY, ARFGAP1, ANXA2, PLEKHF1, ZNF497, GHRL, PPP1R10, WDR36, SLC37A4, PDXK, H1-10, TNFAIP1, HERC1, ARID3A, ALG3, PTPA, CTNNA1, FRMD4B, PYCR3, SCYL1, KCTD2, RSAD1, SRM, GORASP1, SLC16A11, BASP1, CNFN, HTR3D, CHST4, NOTCH4, RHOF, GPRIN1, TMEM223, ZNF346, PBX2, DGKA, THOC6, RPS19, FHIT, TRIM16, NME3, DCXR, DUS3L, KCNK3, PBX1, LRRC24, RGPD4, NDUFA11, BCL2L11, TARS2, NF1, KYAT1, SPRR2D, SCAF1, ARRDC1, AKAP13, SUPT6H, RPL30, TBXAS1, RGS5, KLF3, P2RX2, NRM, RSF1, RPL11, GEMIN5, ANP32B, ITGB3, MYBL2, RAF1, PPIA, TMCC2, MED25, PTTG1IP, SPN, TMC8, TRIM6, NELFB, PITHD1, AMACR, TRAPPC10, PRDX1, SOX12, CYP1A2, DUSP3, SLC16A5, GPR35, PC, SH3RF2, TMEM167B, WTIP, HDAC6, BICD2, GAP43, BOK, MZF1, OSBP, PGAP6, ADIPOR1, S100P, TMEM128, MMP2, CSNK1G2, ILK, STARD4, DUSP15, LDLR, SHF, TNR, TUFM, CHPF, VIPR2, TNRC6B, BCR, ELF2, IRGQ, IDH3B, S100A9, KLF2, SPDEF, PGK1, SSH1, SERF2, DMRTC2, ZNF747, TOX4, DYSF, ATP5MF, CDK4, MAGI1, COL16A1, FTH1, PKP1, NUDT22, RPL21, TMEM140, YBX3, PIRT, ZFP36L1, SLC6A7, DGKD, CMTM8, CACNA1G, UXS1, PITPNB, SEC14L3, ZNF24, HS6ST1, RAB15, POLR2H, NAPSA, EDC4, NTPCR, NWD1, CCDC8, PMPCA, RPS15A, NTMT1, CNOT12, WIPI1, PODN, MPPED1, ARHGEF16, ARHGAP8, CHRDL2, NDUFS1, AGER, TRAPPC9, CCDC116, PHOSPHO1, KRTAP5-4, GPSM1, IL17RC, KIAA1958, ADAM8, SLC7A8, NXNL1, OPRK1, LCMT2, POLR2E, TNS1, SUV39H1, RUVBL2, ALDOC, TPM3, RPS5, PRKN, KATNB1, MAU2, APOL3, INTS6, TUSC1, PRH1, RIC8A, KLK14, POLR1D, UQCC5, CEP170B, TM2D2, SNAPC4, TBXA2R, AKAP1, CNTROB, IP6K1, RTL6, TNS3, FNDC4, GPR68, FADS2, WTAP, HES1, GPR132, COPA, SLX4, SEMA6C, TOR1A, ELMOD3, ACTN4, RNF216, CD44, CABLES1, CCDC24, MICU1, ADAMTS1, TMEM134, KLK13, RPL12, TAPBP, HSPA9, TERF2IP, GM2A, ASCC1, PLXNA4, TUBA4A, MYO3A, ZNF710, NRBP2, FBXO38, ZNRF4, EHD4, GFRA1, NDRG4, PEAK3, PCGF3, COL1A1, RPL27, KDM5D, KCNAB3, BSPRY, LRRC14, ASB10, ALDH18A1, NR5A1, RPL24, BSG, FGD2, KIF18B, JMJD8, CCNY, DAG1, PSME3, FBXO44, UBA52, BIN1, EIF1, NELFCD, RPL38, CALM1, ERLIN1, PAK6, CLCN5, SF3A2, ANKLE2, ZBTB2, PLEKHG5, CD79A, GADD45A, SAMD4B, BCL3, ATXN7L3B, CCHCR1, PCSK2, BMPR2, PHTF1, CHRNA4, ORC5, IRX5, NEU4, HDAC8, ESPNL, PAGR1, USP13, CPTP, JTB, APPBP2, HMGCL, SH2B1, UBALD2, SLC32A1, RPS7, MCCD1, SNX27, NAT16, TRAM1L1, ARF5, LCE1E, ZFAND2A, MTFP1, OST4, NPRL2, RNF114, PTP4A3, RPS17, SLC19A1, POP1, MAK16, SFSWAP, KLRG2, IFFO1, RPL22, KPTN, OSBPL2, CSPG4, TPM1, TMEM161A, SPHK2, CCDC167, TRMU, ATMIN, PIGT, ARHGDIA, NTN3, PACS1, NACC2, ZDHHC3, FKBP8, SHISA9, P3H2, OTOS, MGAT4B, FEV, CEACAM3, SAFB2, STAT2, UNC13B, HSPH1, DCTN6, FBXW5, EFNA5, SPRR3, MCM3, DCSTAMP, LRPAP1, ABTB1, ELAVL3, SPPL2B, ZNF284, FTCD, FIBCD1, HKDC1, MAD1L1, GALNT16, HLA-DPB1, HOXD10, SVEP1, IL25, EIF3G, LRG1, MEST, DEFB118, RNF10, OXA1L, RPA1, STC1, CTBP1, G0S2, MED17, COPS2, ERLEC1, SLC23A3, LRRTM1, MYO18B, ZMIZ2, RNPEPL1, ODAD1, ING1, OR2T34, SNX33, CSRNP1, IFT56, HDHD5, NLGN3, FMNL1, ARSG, SMAD3, NECTIN4, ZNF385A, BCAS4, RPL26, IL19, PPAT, PCLAF, PADI4, NDUFB8, RNASEH2C, PTP4A1, BTN3A2, SLC22A24, TMC4, XPO7, SLC52A2, RPL14, LPP, CA7, FTSJ3, TUBB, ZNF579, KCNAB1, ENTPD6, IP6K2, RNF26, CREB3, CDKN1A, TMED4, SIRT2, ADCK1, GOT2, IL31RA, AMH, CCL22, EME1, CHMP4C, FIS1, PLAC8, XRN2, MBOAT2, OPTC, MYL11, PLOD3, SYNPO2, RGL3, RABGGTA, FBXO48, ICAM2, GAA, NKX2-1, TRNP1, RDM1, RPL23A, SNRPF, MICOS10, RUSC1, HES4, NDUFB7, NT5C, ARK2C, CCDC57, FN3KRP, ZNF440, NPPA, DECR2, CYP4F12, SNRPB, ZNF428, SNRPC, PANK3, DRC3, CACFD1, MDC1, NEURL1, UNC5B, DPYSL4, LILRA2, RAB1B, DDB1, TP73, AMT, LENG8, FOXO4, PHF12, PLEKHM3, NECTIN1, HAMP, DCTN5, WNK4, WNT5B, TAF6, MYEOV, MYBBP1A, PLEKHM1, MRPL4, PTGIR, PRKD3, ACTG1, SETD3, ACP2, UTP25, RALB, KRTAP10-11, LRRC8A, VPS72, KRT14, RPL29, SLC35E2B, DSE, HPS1, ADISSP, NSD2, EPHB1, CD34, DNMT3L, NUCB2, CYFIP2, DENND1A, AKR1B1, OCIAD2, FOXRED1, PRRG2, MORN1, COG1, VTI1B, TMEM150B, SHKBP1, PTCRA, DRC12, AVPR1A, DGAT1, MEAK7, OSER1, SLC5A10, CNN1, MAST4, BRSK1, SLC4A11, TRIM35, LIMK1, CRIP3, EPS8L1, CABYR, LCN12, CYGB, SOST, PARP10, MFAP3L, SEC61A2, ZC3H3, SLC38A10, SPTBN4, MTRFR, TUBA1B, STK11, CBX6, LCE1D, NUDT17, RPS6KA4, ARFIP2, DNAJC25, PIK3C2B, MFGE8, ZDHHC18, QTMAN, PLAUR, TJP2, SYNJ2BP, SDF4, PCGF2, PRPF40B, BID, VILL, SLC4A3, ZNF219, CNPY4, PRR29, EMILIN1, ARNT2, AGPAT3, HDLBP, RPL36, EPG5, NUCKS1, PGLYRP4, IMPDH2, MAP1LC3C, MAFG, S100A6, VWA1, TMEM222, ABL2, THEM6, EPN2, VPS28, USP39, C6orf89, HSPE1, TBC1D17, NOS1, DNLZ, SHISA5, CCDC9, DUOXA1, SLC5A6, BCKDK, NDUFA3, BCL2L12, ZFAND3, HSBP1, NUTM2F, NDUFB11, CAPZB, RPL5, INTS5, LSM4, GIPC3, PLEKHM2, TPCN2, MAPKAPK2, SLC25A37, PLCD1, PIP4K2B, TUBA3C, ATXN7L3, UBAC1, BDNF, RPL3, TCF23, LRP8, HCAR1, EIF5A, KRTAP9-3, PNMA3, SOD3, FSTL4, COQ6, NCCRP1, RPS16, FOXK2, TP53INP2, RPA2, SEC16A, KRTAP10-4, RBBP6, NAA10, PSEN1, CT55, SLC6A9, CHRNA2, KRTAP5-2, SLC39A9, SMARCAD1, TMCO1, CLIP1, D2HGDH, YARS1, MTFR1L, POMT1, LYRM2, BANP, VPS4A, KCNMA1, CTDSP2, AIFM2, RPLP1, ANK1, ZNF672, SLC4A5, SLC2A10, RPS3A, FLYWCH1, PTMA, GJD3, AKIP1, NOL12, ADRA1D, KCNC3, LRRC61, DAXX, ROCK1, AKT2, PPARD, GMPS, IRF9, TNFSF12, CPAMD8, LCE3B, TAGLN2, PROKR1, TRPT1, CBR1, HNRNPR, GPX6, OR6B1, ZCCHC2, RD3, GNAO1, DNAJB2, AP5Z1, CMTR1, TTC21A, MIA3, LIMK2, BCAP31, NONO, CCNG2, CORO2B, SCAMP5, SLC34A3, PHF8, IRF5, MTIF3, FAM20A, IVD, RELL2, SLC1A5, CACNG4, MRPL54, FBXO30, CRAMP1, KIAA0930, RPL13A, OSBPL3, RPL37, TEX261, SLC38A12, MICALL2, MEF2A, FXYD7, ABHD11, CCND1, PDLIM1, SMYD5, NINJ2, KANK2, MCOLN1, SMURF1, NKPD1, HSPBP1, SLC6A13, GTSE1, B4GALT1, SSRP1, STK25, SLAIN2, NPC1L1, ETFA, ORAI3, HNRNPA1, HEXA, PALMD, RANBP3, PPP1R14B, DEGS2, CERK, KRT13, DPP3, PTCHD1, IMPA1, FZD1, MACO1, OR2M7, ATP7B, STK32C, CCDC144A, TMEM154, DUSP14, CHIC1, SGSM3, CD55, ARAF, MAN2A1, TROAP, FOXO1, CELF3, CEBPA, SPATC1L, MYO1C, ZG16, PRR21, SMIM8, CHTF8, BAK1, NPM1, UBE2R2, MUL1, ZNF22, CACNA1A, AGXT, FIZ1, DDX56, GOLGA2, SOX18, KAT7, PTK2B, ATP6V0D1, YBX1, ANKRD12, NSMF, DNASE1, COXFA4, PRICKLE3, PLOD1, FBXL20, TMEM254, LRCH4, TELO2, STX17, SORBS3, RET, TSR2, LIG3, PTDSS2, FZD8, KIFC3, CLEC4M, ZNF397, SLC8B1, COX7A2L, TYW1B, PIK3IP1, ARF3, RHEB, HLF, ALPL, SLC17A9, RAD51D, PI4K2A, GPC1, IPO11, RHBDL1, UQCC2, GLG1, PRMT3, B9D1, SLC25A35, ATG13, ZNF282, HGS, NSD1, TMEM127, FBRSL1, WAC, ALAS1, FAM217B, SRPRA, SRSF1, TOE1, C1QA, MED16, MATR3, CLK1, ETV3, PPP2R5C, OPA1, MYADM, CXXC5, MMP14, CDH4, SLC2A8, KRT38, ARHGEF40, POLDIP2, LSM3, MYO1E, LIF, WIPI2, BTBD1, CLN3, EMC4, ARHGAP6, RAD54L2, NDUFS3, NHERF4, CORO7, NKAPL, CASP9, COPE, MRPS21, PLCH1, SIGLEC8, GPATCH1, STAG2, PLXNB3, RPS2, SERINC5, UBAP2, SNPH, HIGD2A, FKBPL, PNRC1, MRPL28, NVL, L1CAM, GFUS, TMEM95, MT1G, GPR151, SCAP, CHEK2, PI4KB, RPL18A, EIF6, AGPAT1, BCO1, MKLN1, PAPLN, ALDH2, RPL32, TADA3, IDH3G, CNIH4, HSPB8, SPTB, PAXX, CCNI2, REEP6, FFAR1, KLHL26, WDR77, C4BPB, RAB5B, SLC6A8, EFR3B, CREB3L3, PHF21A, SGK1, CATIP, SERPIND1, SORL1, ARPC5, SELENOH, TEF, RPS11, B4GALT2, ZNF337, H3-4, TEFM, SCAF4, DUSP28, ZSCAN5B, EFEMP2, GRN, RARA, BECN1, KRT6A, SEMA6B, MAPT, CNDP2, RPS27, CACNA1H, CNPY2, RPS23, NUFIP1, ASNS, ZDHHC16, USP42, TBC1D10B, CRCT1, OR52N4, ZNF581, ATCAY, PRRT2, LDHD, AGAP3, ACADVL, POLR2C, EPHA1, PIH1D1, RPS3, TARS1, PSMD7, H2AC15, AEBP1, LUC7L, AP2A1, TMEM54, TGFBR2, LZTS1, KRTAP10-8, HDAC10, DNAJC15, BLOC1S3, NDUFS2, PPFIA3, SEC61A1, NRTN, GPATCH3, ATRX, CD33, TTLL12, TGOLN2, DHPS, ZNF232, DKK3, S100B, FSCN1, PPP2R5E, USPL1, SLC8A2, PRKAR1A, BAIAP2, HES2, SH3GL1, ZBTB4, SUN2, SRPRB, NAGPA, DYRK4, ASIC1, CARD10, TFG, PECR, RGS6, UBE2I, DPP6, TBC1D16, CDK18, ENPP2, MLLT1, WNT3A, DNAJB12, ABITRAM, PAAF1, ID3, GGT7, SYNPO, LRRC59, TGFB1I1, KMT2A, SCML2, DFFB, NAP1L4, ULK3, KTN1, C8orf34, CD2AP, CLCN7, TLNRD1, GDI1, SETD6, TNFRSF1A, AUP1, PGAP3, NFATC4, KIF22, YY1AP1, FGF2, MAFF, RAB3GAP2, TMEM158, PKIG, VPS9D1, TMEM106C, CCNJL, C20orf96, GTF2F1, NSG1, PPDPF, CCNT1, SCNN1D, TIMM8B, LTA, GYPB, CPNE2, TBC1D2B, KAT6A, SULT1C3, RPS6KA2, CMKLR1, DNAJC5, BIRC5, OR2A14, ASH1L, SUMF2, RPL34, NUDT16L1, RTCB, PIGU, OSBPL5, MICAL3, VCAN, BAD, RPL35, CACNG5, HSP90AB1, ZNF358, CLASP2, PDXDC1, PIM1, CSTB, CYTH4, ETV3L, ALKBH7, DOC2A, COL5A1, CNTNAP3, NRARP, TOGARAM2, GGT5, CYCS, RPL10, POLD4, PDGFB, SIGMAR1, SAP30BP, VMA21, MYL3, DHRS9, SERPINB8, DPM2, FOXJ2, BOLA3, WNT10B, MCL1, SLC39A1, MARCKSL1, GDAP1L1, LCE3A, SECTM1, HTRA2, PWWP2B, RPS28, SLC9A1, OGG1, LAMB3, POLDIP3, KDM5C, ZNF69, FASN, PLCB2, CSRP1, PTPRS, MON1B, KRTAP10-1, HLA-C, CDC42SE1, TMPRSS5, ITGAX, DHRS11, THPO, HLA-A, WDR45B, ZC3H7B, DIDO1, U2AF1L4, EEF2, DTX1, KRT19, ARFRP1, SRRM2, CXorf65, CSNK1D, GTPBP1, PILRB, GLYCTK, BMP8A, CLIC1, FHL3, FLOT1, OPLAH, GSTP1, CYP3A7, MED28, SEMA4C, DCAF1, CYP2F1, PAK4, CDK10, URGCP, TM9SF4, UBAP1, RPL23, CLCNKB, DNPEP, VEGFA, APTX, ENO1, RNF5, FGFRL1, SLC1A7, NCKIPSD, SAMD10, DNAH10, RPL10A, MC2R, GATA2, LTO1, IGFBP4, XCR1, CRIP2, TWF2, CDCA3, LIMS1, ATG9B, TNIP1, NLGN2, FXR2, SPACA4, TRAK1, PDLIM7, ESD, CSDC2, C4orf50, INF2, MGAT5B, RBPMS, CPNE7, MRGPRX3, RAI1, DAP, KRT6C, EIF2S3, TATDN2, IL23A, WDR48, SEZ6L2, PCMTD1, LAMP1, VPS37C, RAB3A, TUBG2, ARVCF, KRTAP10-3, TOMM22, NPB, CRNN, TMED9, ATP13A2, BORCS6, MAP4K2, RPL39, APH1A, ADAMTSL2, PIAS4, FOSL2, SETD7, APBB2, SKI, CIC, NANOS2, EEF1D, APOBEC3C, WDR1, PRDM15, PLA2G6, H3C7, FKBP1A, POLRMT, LTBP1, FARSB, USP6, ZBTB40, ZNF239, PSMB5, CXCL1, IL16, VSTM2L, GSTA4, SLC3A2, ATXN2, MYORG, ZP3, ASL, OBSL1, NDUFS8, TRIM4, G6PD, RAPGEF1, ORMDL2, GIT2, OR8B8, TSPO, CEACAM19, DIPK1C, LMNA, CRHBP, RNASET2, FAAH, MUC1, CLMP, TRAM2, PSMD3, OR51F2, KIF9, CLDN4, NR4A1, CCDC120, PHB1, HSBP1L1, CEACAM1, MIF, MPP1, RBM15B, HADHA, GABARAP, PADI2, SLC22A4, ASCL4, SSU72, ITM2C, CMTM5, OGFR, AP1B1, PAX5, ARHGAP17, KLHDC3, RIN1, UNC45A, ARL6IP4, C11orf42, GANAB, RPL8, SLC31A1, CCDC80, PIP4K2A, MPDZ, TNNT1, ANXA2R, ASB15, SMAP2, NENF, HSF4, TRIM5, MRPS11, CIMAP1B, NAA25, EBF3, NOP56, SGF29, BCKDHB, CC2D1B, RILP, CDC34, CACNA1C, MAGEC3, CNN2, MKNK2, EGR1, UBE2C, CRYAB, STARD7, FGF11, ZNF536, ATG4B, NAA60, RAB13, MYL9, SMTN, YPEL1, CTDSP1, PPP2R3A, XRCC1, CGRRF1, GLUD2, LOC441239, ZNF2, MRPL9, MROH1, ANXA4, ISM2, TMIGD2, DHX30, SSR1, DENND3, VGLL2, GTF3C1, HES7, MED15, KCNIP2, FLYWCH2, FBLN1, KCTD16, MRPL23, CHRND, VPS26C, ANKRD17, SET, CPLX1, FCRL6, ST6GALNAC6, ARMC6, LFNG, NNAT, NOTCH3, TTC5, NOP14, KRTAP9-8, CHD4, RPL41, VDAC3, RPL19, FTL, DRC5, ZNF213, HIVEP3, SLCO5A1, TM9SF1, FDXR, SLC48A1, NFIX, RPL9, C2CD4D, MUC5B, MRPS34, SH3GL3, BNIP2, TECPR2, SHBG, CYB561, OSBP2, DPYSL3, KCNC4, ITGB4, GIPR, FAM167A, NEDD8, SSNA1, RIPK3, NT5C3A, PRDM4, JMJD6, MT2A, TRIM15, C15orf40, ERBB2, MINK1, TBC1D25, ESCO1, TSPOAP1, ZFYVE28, EXOC6, CHAF1A, SUCO, ZC3H12D, DMTN, CROCC, EPHB4, RNF141, HNRNPD, AIMP1, ZNF75A, CHD8, STEAP1, INSIG1, IPO4, HNRNPU, KIRREL3, VIPR1, RCC1L, TINF2, GPR25, IRF2BPL, SYBU, LDHA, SREBF1, ZNF8, KLF16, EMID1, CLCN6, GSG1L, STARD8, NUDT18, HMX1, GLS, VAV2, FASTKD4, PLA2G12A, NCDN, SCARA3, YRDC, HDGF, DENND4B, PTOV1, USP19, FBLN5, NELL2, CASC3, EGLN2, ATG101, OLFML1, NOL6, CSK, VKORC1, CDH8, GLMP, HMGA1, SH3GLB2, SLC25A6, MASP2, UROS, FAM168A, PPP4R3B, TEDC2, PPIE, TMC5, VIRMA, TMEM131L, LGMN, NOP53, VWCE, MT1F, EIF3B, EXOC5, ZNF652, PTPRJ, RREB1, KIF1C, CELSR1, SPAG9, PTBP1, TMEM119, VOPP1, WDR5, CEP41, DDX20, PQBP1, HR, CRHR2, PXMP2, APOL1, PHKG2, COLGALT2, ABCB9, CALD1, C10orf95, RAB40C, ASB16, FZD5, EPS8L3, PERP, FZD7, TUBB4B, OAS2, PRKAG1, NIBAN2, DVL3, COX6A2, GPBAR1, CD82, TLCD3A, RPH3AL, HRH1, PTPRF, GAPDH, BCL11A, DAP3, DXO, NKX3-1, FOXD4, MIXL1, PYCR1, ANKRD24, TIMM10, F11R, NDUFAF8, CDC25B, SPECC1L, GATD3, MBP, LSS, TCOF1, KIAA0513, OR10T2, HEPACAM, HAND1, EVPLL, GLRX5, GTF3C2, TBATA, HNRNPC, GRM4, SLC41A3, NEO1, ADAM15, CRY2, CPM, AAAS, SH3BP1, H2BC26, PPP1R18, WDR81, IFI27L2, UIMC1, PKDCC, SPATA33, PRPF3, UBAP2L, TSPAN16, XIRP1, ABI2, KRT17, TUBB2B, CCDC107, SNRPG, RASSF5, SIRT6, RANBP10, FCGRT, PDAP1, RAPH1, DNAJB5, TRABD, MEIS3, CYB561A3, SBNO2, CNTN2, B3GNT9, FCRL2, REXO1, MAML1, CTSA, EZH1, RFX5, LRCH3, RASA3, ALKBH6, NOSIP, CHID1, VASH2, INO80B, TRAFD1, PRR5, SPINT1, SMIM43, CTXN1, DNMT3B, COLGALT1, SDHC, FCRL5, MEGF6, KLK6, MAB21L4, TSLIG3C, TNFRSF13B, KAT8, PRB2, PTMS, RPL31, PYGO2, CAPNS1, CPSF1, PGAM1, MRC2, VPS36, GINS1, CACNG3, RNF41, PUF60, LOX, SFTPC, TGM5, MAN2A2, NGDN, MAPK11, PITX1, SF3B3, HCRT, NXN, ERCC4, TXN2, MRPL43, SIN3B, NR1H2, WDR89, JADE1, FIMP1, CRYBG3, ACSL1, IFTAP, EEF2KMT, MSL3, GABBR2, SRC, MEI1, LZTS2, RPS14, ANKS3, GPX1, BMP10, RUSF1, LIG1, CDKN3, RPS24, VSIG2, MED1, RPS26, LRRC28, ASIC4, LY6D, KCNQ1, SOWAHA, BGN, FA2H, RUSC2, TBCE, TMC3, LTBP4, C20orf204, RTBDN, ARPC4, RPL28, HAP1, RCAN2, SCAND1, BRD1, IFT25, OR2T6, HMGN4, DLGAP1, AMFR, ERICH1, PRKCG, RPL15, DHRS4, SLC38A7, SETD1B, TRIM36, KIF1A, CHMP1A, GPR135, GJA1, POLA2, KLC1, VWA7, TMUB2, PREP, NCAM1, ZNF398, MTUS2, C1orf159, SLC35E1, TMSB10, GPER1, PKMYT1, FAM3A, LPCAT4, PKD1L1, XRCC6, SEMA5B, TMBIM6, PSMA6, SLC2A4RG, DOK7, CNP, KRTAP10-12, UHRF1, CD151, ZNF600, ENAM, LRWD1, WASF3, THRA, TOMM5, B3GALT6, SLC25A47, STAU2, RPLP2, GTF2IRD1, RING1, SOX4, SCUBE1, C20orf141, GABRG2, PEX11B, COX6B1, EEF1A1, MME, DOLPP1, SSTR1, ZMYND19, AAMP, TMSB4X, COL6A1, TRPV6, WDR82, CACNG1, ZNF467, TCHH, ZNF410, FUS, SCNN1A, ARHGAP45, AP3M1, CCPG1, EDARADD, NDST1, PHF1, DNAAF19, SCMH1, ME2, RNF40, ARHGEF10L, MIF4GD, KLC2, SUPT5H, ZZEF1, IL11, FCSK, APEH, TIMM23, NCS1, SERP1, ECE2, NUBP2, ERCC8, NFIC, HNRNPUL1, MAN2C1, PRSS41, TEAD2, ADRA2C, SARDH, BMERB1, URM1, ERCC1, RPN2, FAU, GPR137, LILRB3, RBM14, KDM8, RIMKLA, RUBCN, ST3GAL2, TTYH2, GLIPR2, PNPLA2, LRRC25, COA5, LARP7, CCSER2, BAZ1B, RBM5, PTGS1, KRTAP10-9, TBL1XR1, EXOC6B, STX10, CACNG7, UCK2, DPM3, PCOLCE, BMF, FILIP1L, FAM120B, NKTR, RPL36A, KRT3, BOP1, SLC25A3, TRAPPC14, KBTBD2, RPS6, LCE1F, GCNT1, DGKB, KCNQ2, NHP2, BMPR1A, ST6GALNAC4, SLC7A11, ADGRG1, ASXL1, BRF1, RPL37A, IL20RB, KRTAP23-1, APBB1, CES4A, MMP19, FAM168B, PDLIM4, TNFRSF14, WDR4, RHBDF1, ESPN, LMNTD2, UBE2K, GOLGA3, RPL17, EXO1, ANKFY1, BSND, PHLDA3, ATAD3B, TRIM55, ENDOD1, SRD5A1, TMEM63C, SLC47A2, PCSK4, PPP1R12C, TPT1, TRIB3, MRPL17, DDR1, TADA2B, GRIK5, FANCD2, OTUD5, NXPH4, ANAPC11, BAIAP2L2, FAM89B, KCNE5, MACROD1, TMPRSS9, DND1, TMEM37, HBP1, METTL1, KLHL17, NECAP2, MED29, ZNF362, SNED1, GNB2, RAB3IL1, MPZL1, TRIM8, ZNF384, SZT2, FCRLA, STING1, STYXL1, SH3PXD2A, HNRNPM, ARMC10, GLO1, MB, CDCA2, RGMA, FBXW8, CRACR2B, MAPKAP1, KIF5A, SMAD4, INPP4B, NOS1AP, NISCH, FXYD1, AP1G1, FOXB2, ZFYVE27, TMEM150C, EPN1, TLE5, USB1, KY, PIAS3, NR3C1, CRB1, CFL1, SERPINH1, EIF3E, MSL1, CACNG8, SUGP2, AAK1, LIMA1, CLDN18, TASOR, MYL6, NPLOC4, CYP4F8, F12, PPP1CA, MLXIPL, OR2F2, CYBC1, IFITM2, ELK1, KCTD17, TSPAN9, NDUFV1, BMP1, NDUFS5, P2RX4, EFNB1, ATP12A, TFPI, RPS13, SRGAP3, PKLR, ZNF616, CTIF, DEXI, DPH2, DENND6B, NCK2, DIS3L2, MIEN1, AURKA, ECHDC2, ADAR, CSNK1E, GNAS, CASZ1, SZRD1, HLA-G, CCNP, LEF1, TSC1, ASPDH, AIF1L, NIPAL3, YBX2, TTC1, RAB32, TRIM13, SPATA13, TPI1, CXCL2, SPATA2L, FKBP10, PPP1R15A, PXN, CSTF1, RIPOR1, ROBO1, ATF7, RGL1, EIF4A3, CEMIP2, SF3B5, RPS10, RBM12B, WFDC2, ZFPL1, RPS4X, SNRNP35, STAT6, TMEM35A, SYDE1, ACTR1A, CLASP1, TMUB1, PPP1R13L, ICAM4, ACIN1, MCM2, GSK3A, CLEC11A, TMC6, AGAP1, GBX2, RSBN1L, CAPN2, AK2, RAPGEF3, MKRN1, ANKRD46, TCF12, EMP1, CCM2, EPHA7, ZCCHC24, CACNA1B, PLAGL1, C22orf39, RPS20, USP24, PLEKHA2, OAZ1, TMEM94, ACAA1, RPP40, PLEKHG6, UQCRQ, GFPT1, ABHD10, LAIR2, OCIAD1, TCF25, C2CD2L, SLC68A1, STK40, MEN1, NUDT9, ERP29, MT-CO3, EDA, FKBP4, MORF4L1, PTGES, PRICKLE1, TAGLN, KLF9, STRIP2, BPNT2, VPS52, MDH1, GFPT2, SCP2, CDH24, HARS1, CLK4, TMEM8B, LYPLA2, TRIM46, SMARCB1, OR2T4, MLF2, SAMTOR, METRN, EVC, CHAT, PSMD8, KLK5, CHADL, RPL13, SLC2A5, RPS8, GP1BB, COX8A, CD248, FXYD3, BCL7B, SLC2A6, HPS4, PIGQ, SH3BGRL, TOM1, FAM13B, ABLIM2, TMEM107, TRIM26, BRMS1, PHF20, SDK1, PAIP2, ZNF555, PLAC1, CPNE5, SND1, SLC36A1, ABCB1, SHMT1, ADGRG5, STAG1, MTMR7, C1QL1, SRRM1, GAS2L1, ZNF578, ERN2, ERO1A, KCNK16, YIF1B, SEC24C, EXTL3, FBXL15, CDK5, MGLL, OSBPL7, MRPS9, LYRM9, SGSH, HDAC7, ZNF444, NPTN, PMF1, RAD23A, HTRA1, ALOXE3, MS4A14, GART, CYTH2, GNRH2, PCBP3, DIAPH1, LRP10, RHOD, MAD2L2, SEMA4A, TULP3, PRDX2, GRHPR, FNDC5, AHNAK, RAB11B, KRT8, LARP6, ACP4, C1orf198, RELN, TARS3, SH2D6, FBXO24, HCFC1, TMEM203, GRINA, CFAP410, CAMSAP3, SF1, TENT2, SLC6A12, SRD5A3, SCN2B, ENG, CRIM1, ARHGEF2, BTBD7, NBAS, SNRPA1, H4C12, CABIN1, ATP9B, SSBP3, CLPTM1, LRFN1, PGM1, UBC, TMEM184B, TSPAN32, DGKZ, PLAT, RHOT2, TMEM18, TCAF2, ZXDC, GPA33, BMX, FZD4, IFIT5, FMO1, ZCWPW1, WNT1, CLK2, NRP1, ARMC7, KCNJ3, ROBO3, SPAG7, RNF7, PARP2, SLC66A2, CORO1B, CATSPERD, GSTT1, KRTAP6-1, ADPRHL1, METTL26, GIGYF1, EXOC3L2, RPLP0, OLFML3, NFE2L1, PRDX5, AKT1, LSM10, TIMM17B, MMP17, SERPINE1, LY6G6C, RNPS1, SH3BP5L, GRK7, ZDHHC7, AMN, PLEC, PSMG4, RPS15, ANXA11, HCFC1R1, NLRP3, MTRF1L, SMG6, CRYBB2, NECAP1, LDB1, SLC39A4, SRSF5, NEMP2, RPS25, CLEC17A, GP2, STX16, MT1X, PPP1R3G
